Paper: PMC12744843
Source: Rummagene, which extracts columns of genes from supplementary tables. Genes are given as human symbols even where the study used another organism, and not in the table's order.

Column: mmc3.xlsx-Table_S2-Gene
Genes (1538): AATF, ABL1, ABT1, ABTB1, ABTB3, ADNP, ADNP2, AEBP1, AEBP2, AFF1, AFF3, AFF4, AGAP3, AHCTF1, AHR, AIP, AIRE, AK6, ALX1, ALX3, ALX4, ALYREF, ANKEF1, ANKRA2, ANKRD1, ANKRD10, ANKRD2, ANKRD22, ANKRD33, ANKRD42, ANKRD45, ANKRD49, ANKRD54, ANKRD55, ANKRD6, ANKRD7, ANKS1A, ANKS3, ANKZF1, APBB2, APC, APEX1, AR, ARHGAP35, ARID1A, ARID1B, ARID3A, ARID3B, ARID4A, ARID4B, ARID5B, ARNT, ARNT2, ARX, ASB1, ASB10, ASB11, ASB12, ASB15, ASB3, ASB4, ASB6, ASB8, ASB9, ASCC1, ASCC2, ASCC3, ASCL1, ASCL2, ASCL3, ASH1L, ASH2L, ASXL1, ATF1, ATF2, ATF3, ATF4, ATF5, ATF6, ATF6B, ATF7IP, ATM, ATOH1, BACH1, BARD1, BARHL1, BARHL2, BARX1, BARX2, BATF, BATF3, BAZ1A, BAZ1B, BAZ2B, BBX, BCL11A, BCL11B, BCL3, BCL6, BCL6B, BCLAF1, BCOR, BDP1, BHLHA15, BHLHE40, BHLHE41, BIN1, BLZF1, BMAL1, BMAL2, BMI1, BNC1, BOLA1, BRCA1, BRCA2, BRD7, BRDT, BRF1, BRIP1, BRPF1, BRPF3, BRWD1, BTAF1, BTF3, BTG1, BTG2, CALCOCO1, CAPN15, CARF, CASZ1, CAVIN1, CBFA2T2, CBFA2T3, CBFB, CBX3, CBX4, CBX6, CBX7, CBX8, CDC5L, CDX1, CDX2, CDX4, CEBPA, CEBPB, CEBPE, CEBPG, CEBPZ, CELF3, CENPB, CENPK, CERS2, CERS3, CERS4, CERS5, CHAF1A, CHD1, CHD2, CHD4, CHD5, CHD7, CHD8, CHURC1, CIC, CIITA, CITED1, CITED2, CITED4, CLASRP, CLOCK, CNBP, CNOT2, CNOT3, CNOT6, CNOT6L, CNOT7, CNOT8, COIL, COPS2, COPS5, CRABP2, CRAMP1, CREB1, CREB3, CREB3L1, CREB3L3, CREB3L4, CREBBP, CREBL2, CREBZF, CREG1, CRTC1, CRX, CRY1, CSDC2, CSDE1, CSRP2, CSRP3, CTBP1, CTCF, CTCFL, CTDP1, CTDSPL, CTNNB1, CTNNBIP1, CTNNBL1, CTR9, CUX1, CUX2, CXXC1, DAB2, DACH1, DACH2, DAXX, DAZAP2, DBP, DCP1A, DDB1, DDB2, DDIT3, DDX20, DDX5, DDX54, DEAF1, DEDD, DEDD2, DEK, DENND4A, DHX38, DIDO1, DIP2C, DLX1, DLX2, DLX3, DLX4, DLX5, DMAP1, DMBX1, DMRT1, DMRT2, DMRT3, DMRTA1, DMRTB1, DMRTC2, DMTF1, DNAJC2, DNMT1, DNMT3A, DNMT3L, DOT1L, DPF1, DPF2, DPF3, DR1, DRAP1, DTX1, E2F1, E2F2, E2F3, E2F4, E2F5, E2F6, E2F8, E4F1, EAF1, EBF1, EBF2, EBF3, EBF4, ECD, EDF1, EED, EGR1, EGR2, EGR3, EGR4, EHF, EHMT1, EHMT2, EIF2AK2, EIF5B, ELAVL2, ELF1, ELF2, ELF3, ELF4, ELF5, ELK1, ELK3, ELK4, ELL, ELL2, ELL3, ELOA, ELOB, ELOC, EMX1, EMX2, EN1, EN2, EOMES, EP300, EP400, EPAS1, EPC1, ERCC2, ERCC3, ERCC6, ERCC8, ERF, ERG, ESPL1, ESR1, ESR2, ESRRA, ESRRB, ESRRG, ESX1, ETS1, ETS2, ETV1, ETV2, ETV4, ETV5, ETV6, EVX1, EWSR1, EYA2, EYA3, EYA4, EZH1, EZH2, FANK1, FBXL19, FBXO7, FCMR, FEV, FHL2, FHL5, FIGLA, FIZ1, FLI1, FMR1, FOS, FOSB, FOSL1, FOSL2, FOXA1, FOXA2, FOXA3, FOXB1, FOXC1, FOXC2, FOXD1, FOXD2, FOXD3, FOXD4, FOXE1, FOXE3, FOXF1, FOXF2, FOXG1, FOXH1, FOXI1, FOXJ1, FOXJ2, FOXJ3, FOXK2, FOXL1, FOXL2, FOXM1, FOXN1, FOXN2, FOXN3, FOXN4, FOXO1, FOXO3, FOXO4, FOXP1, FOXP2, FOXP3, FOXP4, FOXQ1, FOXS1, FUBP1, FUBP3, FUS, FXR1, FXR2, GABPA, GABPB1, GATA1, GATA2, GATA3, GATA4, GATA5, GATA6, GATAD1, GATAD2A, GATAD2B, GBX2, GCFC2, GCM1, GCM2, GFI1, GFI1B, GLI1, GLI2, GLI3, GLIS1, GLIS2, GLIS3, GMEB1, GMEB2, GON4L, GRHL1, GSC, GSC2, GSX1, GSX2, GTF2A1, GTF2A1L, GTF2A2, GTF2B, GTF2E1, GTF2E2, GTF2F1, GTF2F2, GTF2H1, GTF2H2, GTF2H3, GTF2H4, GTF2I, GTF2IRD1, GTF3A, GTF3C1, GTF3C2, GTF3C3, GTF3C4, GTF3C5, GZF1, H1-0, H1-10, H1-2, H1-3, H1-4, H1-5, H1-6, H2BC3, H2BC9, HABP4, HAND1, HAND2, HAVCR2, HAX1, HBP1, HCFC1, HCLS1, HDAC1, HDAC10, HDAC11, HDAC2, HDAC3, HDAC4, HDAC5, HDAC7, HDAC8, HDAC9, HDGF, HDGFL2, HDX, HELZ, HELZ2, HES1, HES2, HES6, HES7, HESX1, HEXIM1, HEY1, HEY2, HEYL, HHEX, HIC1, HIC2, HIF1A, HIF1AN, HIF3A, HINFP, HIRA, HIVEP1, HIVEP2, HIVEP3, HLF, HLTF, HLX, HMBOX1, HMG20A, HMG20B, HMGA1, HMGA2, HMGB2, HMGB3, HMGB4, HMGN3, HMGN5, HMGXB3, HMGXB4, HMX1, HNF1A, HNF1B, HNF4A, HNF4G, HNRNPAB, HNRNPD, HNRNPK, HNRNPR, HNRNPUL1, HOMEZ, HOPX, HOXA1, HOXA10, HOXA11, HOXA2, HOXA3, HOXA4, HOXA5, HOXA6, HOXA7, HOXA9, HOXB1, HOXB13, HOXB2, HOXB3, HOXB4, HOXB5, HOXB6, HOXB7, HOXB8, HOXB9, HOXC10, HOXC11, HOXC12, HOXC13, HOXC4, HOXC5, HOXC6, HOXC8, HOXD1, HOXD10, HOXD11, HOXD12, HOXD13, HOXD3, HOXD4, HOXD8, HOXD9, HR, HSBP1, HSF2, HSF2BP, HSF4, HSFY2, HTATIP2, HTATSF1, HTT, ID1, ID2, ID3, ID4, IGHMBP2, IKBKB, IKBKG, IKZF1, IKZF2, IKZF3, ILF2, ILF3, ING1, ING2, ING3, ING4, INSM1, INSM2, INTS12, IRF1, IRF2, IRF2BP1, IRF3, IRF4, IRF5, IRF6, IRF7, IRF8, IRF9, IRX1, IRX2, IRX3, IRX4, IRX5, IRX6, ISL1, ISL2, IVNS1ABP, JADE1, JADE2, JADE3, JARID2, JAZF1, JDP2, JMJD1C, JMY, JRK, JUN, JUNB, JUND, KANK2, KAT2B, KAT5, KAT6A, KAT7, KCNIP3, KDM2A, KDM2B, KDM4A, KDM4B, KDM4C, KDM5A, KDM5B, KDM5C, KDM5D, KHDRBS1, KHDRBS2, KLF1, KLF10, KLF11, KLF12, KLF13, KLF14, KLF15, KLF16, KLF2, KLF3, KLF4, KLF5, KLF6, KLF7, KLF8, KLF9, KMT2A, KMT2B, KMT2C, KMT2D, KNTC1, KRABD3, L3MBTL1, L3MBTL2, L3MBTL3, LBX1, LCOR, LDB1, LDB2, LEF1, LHX1, LHX2, LHX3, LHX4, LHX5, LHX6, LHX9, LIMD1, LIN28A, LMO1, LMO2, LMO3, LMO4, LMX1A, LMX1B, LYL1, LZTR1, LZTS1, MAF, MAF1, MAFA, MAFB, MAFF, MAFG, MAFK, MAML1, MAML3, MATR3, MAX, MAZ, MBD1, MBD2, MBD3, MBD3L1, MCM2, MCM3, MCM4, MCM5, MCM6, MCM7, MCM8, MCM9, MDM4, MECOM, MECP2, MED1, MED12, MED13, MED14, MED15, MED16, MED17, MED20, MED21, MED23, MED26, MED27, MED30, MED31, MED4, MED6, MED8, MEF2A, MEF2B, MEF2C, MEF2D, MEIS1, MEIS2, MEIS3, MEN1, MEOX1, MEOX2, MIS18BP1, MITF, MIXL1, MKX, MLLT1, MLLT10, MLLT3, MLLT6, MLX, MLXIP, MLXIPL, MMS19, MNT, MNX1, MPHOSPH8, MPLKIP, MRTFA, MRTFB, MSC, MSL3, MSX1, MSX2, MTA1, MTA2, MTA3, MTF1, MTF2, MXD1, MXD3, MXD4, MXI1, MYB, MYBBP1A, MYBL1, MYBL2, MYC, MYCBP, MYCL, MYCN, MYEF2, MYF5, MYF6, MYNN, MYOCD, MYOD1, MYOG, MYT1, MYT1L, MZF1, NAA15, NAB1, NAB2, NANOG, NAP1L2, NAP1L3, NAP1L4, NCOA1, NCOA2, NCOA3, NCOA4, NCOA5, NCOA6, NCOR1, NCOR2, NDN, NEIL2, NELFA, NELFB, NELFCD, NELFE, NEUROD1, NEUROD2, NEUROD4, NEUROD6, NEUROG1, NEUROG2, NEUROG3, NFAT5, NFATC1, NFATC2, NFATC3, NFATC4, NFE2, NFE2L1, NFE2L2, NFE2L3, NFIA, NFIB, NFIC, NFIL3, NFIX, NFKB1, NFKB2, NFKBIA, NFKBIB, NFKBIL1, NFKBIZ, NFRKB, NFX1, NFXL1, NFYA, NFYB, NFYC, NHLH1, NHLH2, NIFK, NKD2, NKRF, NKX2-1, NKX2-2, NKX2-3, NKX2-5, NKX3-1, NKX3-2, NKX6-1, NKX6-2, NME2, NMI, NOCT, NONO, NOTCH2, NOTCH3, NOTCH4, NPAS1, NPAS2, NPAS3, NPM2, NR0B1, NR0B2, NR1D1, NR1D2, NR1H2, NR1H3, NR1H4, NR1I2, NR1I3, NR2C1, NR2C2, NR2E1, NR2E3, NR2F1, NR2F2, NR2F6, NR3C1, NR3C2, NR4A1, NR4A2, NR4A3, NR5A1, NR5A2, NRBF2, NRF1, NRIP1, NRL, NSD1, NSD2, NSD3, NSMCE3, NUPR1, OLIG1, OLIG2, OLIG3, ONECUT1, ONECUT2, ORC2, OTX1, OTX2, OVOL1, OVOL2, PA2G4, PAPOLA, PAPOLB, PAPOLG, PARN, PARP1, PATZ1, PAWR, PAX1, PAX2, PAX3, PAX4, PAX5, PAX6, PAX7, PAX8, PAX9, PAXBP1, PBRM1, PBX1, PBX2, PBX3, PBX4, PBXIP1, PCBD1, PCBD2, PCGF2, PCGF6, PDCD11, PDLIM1, PDLIM4, PDX1, PEG3, PER1, PER2, PER3, PGR, PHB2, PHF1, PHF10, PHF12, PHF13, PHF14, PHF19, PHF2, PHF20, PHF21B, PHF23, PHF3, PHF5A, PHF6, PHF7, PHF8, PHOX2A, PHOX2B, PHTF1, PIAS1, PIAS2, PIAS3, PIAS4, PIR, PITX1, PITX2, PITX3, PKNOX1, PKNOX2, PLAG1, PLAGL2, PLRG1, PML, PMS1, PNN, POGK, POLR1A, POLR1B, POLR1C, POLR1D, POLR1E, POLR1H, POLR2A, POLR2B, POLR2C, POLR2D, POLR2E, POLR2F, POLR2G, POLR2H, POLR2I, POLR2J, POLR2K, POLR3A, POLR3B, POLR3C, POLR3D, POLR3E, POLR3F, POLR3H, POLR3K, POU1F1, POU2AF1, POU2F1, POU2F2, POU2F3, POU3F1, POU3F2, POU3F3, POU3F4, POU4F1, POU4F2, POU4F3, POU5F1, POU5F2, POU6F1, PPARA, PPARD, PPARG, PPARGC1A, PPARGC1B, PQBP1, PRDM1, PRDM10, PRDM12, PRDM13, PRDM14, PRDM16, PRDM2, PRDM4, PRDM5, PRDM6, PRDM8, PRDM9, PREB, PRICKLE3, PROP1, PROX1, PRP4K, PRRX1, PRRX2, PSIP1, PTF1A, PTTG1, PURA, PWP1, PYGO1, PYGO2, RAD51, RAD51B, RAD54B, RAI1, RAI14, RARA, RARB, RARG, RAX, RB1, RBAK, RBBP4, RBBP7, RBBP8NL, RBCK1, RBFOX2, RBL1, RBL2, RBM14, RBM15, RBM39, RBM7, RBMX, RBMXL2, RBPJ, RBPJL, RCOR2, REL, RELA, RELB, RERE, REST, REXO4, RFC1, RFX1, RFX2, RFX3, RFX4, RFX5, RFX6, RFX7, RFXANK, RFXAP, RGS14, RING1, RLF, RLIM, RNF14, RNF141, RNF19A, RNF2, RNF4, RNF6, RNPS1, RORA, RORB, RORC, RREB1, RSF1, RUNX1T1, RUNX2, RUNX3, RUVBL1, RUVBL2, RXRA, RXRB, RXRG, RYBP, SAFB, SAFB2, SALL1, SALL2, SALL3, SALL4, SAP18, SAP30, SAP30BP, SATB1, SATB2, SCAF1, SCAND1, SCMH1, SCML2, SCRT2, SEC14L2, SERTAD1, SERTAD2, SERTAD3, SETBP1, SF1, SFMBT1, SFPQ, SFSWAP, SHOX2, SHPRH, SIM1, SIM2, SIN3A, SIN3B, SIRT1, SIRT2, SIRT3, SIRT4, SIRT5, SIRT7, SIX1, SIX2, SIX3, SIX4, SIX5, SIX6, SKI, SKIL, SLA2, SLF1, SMAD1, SMAD2, SMAD3, SMAD4, SMAD5, SMAD6, SMAD7, SMAD9, SMARCA1, SMARCA2, SMARCA4, SMARCA5, SMARCAD1, SMARCB1, SMARCC1, SMARCC2, SMARCD1, SMARCD2, SMARCD3, SMARCE1, SMURF2, SMYD1, SNAI1, SNAI2, SNAI3, SNAPC1, SNAPC2, SNAPC3, SNAPC4, SNAPC5, SND1, SNIP1, SNRNP27, SNRPB, SNRPD1, SOWAHC, SOX1, SOX10, SOX11, SOX12, SOX13, SOX14, SOX15, SOX17, SOX2, SOX21, SOX3, SOX30, SOX4, SOX5, SOX6, SOX7, SOX8, SOX9, SP1, SP140, SP2, SP3, SP4, SP7, SP8, SPDEF, SPEN, SPI1, SPIB, SPIC, SPO11, SPZ1, SREBF1, SREBF2, SRF, SRRM1, SRSF1, SRSF2, SRSF3, SRSF5, SRSF6, SRSF9, SRY, SS18L1, SSB, SSBP2, SSBP3, SSBP4, SSRP1, ST18, STAT1, STAT2, STAT3, STAT4, STAT5A, STAT5B, STAT6, SUB1, SUFU, SUGP1, SUGP2, SUPT7L, SUV39H2, SUZ12, TADA2A, TADA3, TAF10, TAF11, TAF12, TAF13, TAF15, TAF1B, TAF1C, TAF4, TAF4B, TAF5, TAF5L, TAF6, TAF7, TAL1, TAL2, TARBP2, TARDBP, TAX1BP3, TBC1D22A, TBC1D2B, TBL1X, TBP, TBPL1, TBR1, TBX1, TBX10, TBX15, TBX18, TBX19, TBX2, TBX20, TBX21, TBX22, TBX3, TBX4, TBX5, TBX6, TBXT, TCEA1, TCEA2, TCEA3, TCEAL1, TCEANC, TCEANC2, TCERG1, TCF12, TCF15, TCF19, TCF20, TCF21, TCF3, TCF4, TCF7, TCF7L1, TCF7L2, TCFL5, TCOF1, TEAD1, TEAD2, TEAD3, TEAD4, TEF, TFAP2A, TFAP2B, TFAP2C, TFAP2D, TFAP2E, TFAP4, TFCP2, TFCP2L1, TFDP1, TFDP2, TFE3, TFEB, TFEC, TFPT, TGFB1I1, TGIF1, TGIF2, THAP7, THRA, THRAP3, THRB, TIAL1, TIGD4, TIMELESS, TLE1, TLE2, TLE3, TLE5, TLE6, TLX1, TLX2, TLX3, TMF1, TNFAIP3, TOB1, TOE1, TOP2B, TOPORS, TOX, TOX2, TOX3, TOX4, TP53, TRIB3, TRIM15, TRIM16, TRIM21, TRIM24, TRIM25, TRIM27, TRIM28, TRIM31, TRIM32, TRIM33, TRIP11, TRIP13, TRIP4, TRIP6, TRPS1, TRRAP, TSC22D1, TSC22D2, TSC22D3, TSC22D4, TSG101, TSHZ1, TSHZ2, TSHZ3, TTF2, TULP3, TULP4, TWIST1, UBE2K, UBN1, UBP1, UBTF, UIMC1, UPF1, URI1, USF1, USF2, UTF1, VAX1, VAX2, VDR, VEZF1, VGLL1, VGLL2, VHL, VSX1, VSX2, WBP11, WT1, WWP1, WWTR1, XAB2, XBP1, XPC, XRCC3, XRCC5, XRCC6, YAF2, YBX1, YBX2, YBX3, YEATS2, YEATS4, YTHDC1, YY1, ZBTB1, ZBTB10, ZBTB11, ZBTB12, ZBTB14, ZBTB16, ZBTB17, ZBTB18, ZBTB2, ZBTB20, ZBTB21, ZBTB22, ZBTB24, ZBTB25, ZBTB26, ZBTB3, ZBTB32, ZBTB33, ZBTB34, ZBTB38, ZBTB39, ZBTB40, ZBTB43, ZBTB45, ZBTB48, ZBTB5, ZBTB6, ZBTB7A, ZBTB7B, ZBTB9, ZDHHC13, ZDHHC15, ZDHHC16, ZDHHC2, ZDHHC21, ZDHHC6, ZDHHC7, ZDHHC9, ZEB1, ZEB2, ZFHX2, ZFHX3, ZFP1, ZFP14, ZFP2, ZFP28, ZFP30, ZFP36, ZFP36L1, ZFP36L2, ZFP37, ZFP41, ZFP42, ZFP57, ZFP62, ZFP64, ZFP82, ZFP90, ZFP91, ZFPL1, ZFPM1, ZFPM2, ZFX, ZHX1, ZHX2, ZHX3, ZIC1, ZIC2, ZIC3, ZKSCAN1, ZKSCAN3, ZKSCAN4, ZKSCAN5, ZKSCAN8, ZMYM2, ZMYND11, ZNF112, ZNF148, ZNF18, ZNF219, ZNF250, ZNF276, ZNF292, ZNF296, ZNF319, ZNF394, ZNF418, ZNF423, ZNF445, ZNF483, ZNF496, ZNFX1, ZNHIT3, ZSCAN10, ZSCAN18, ZSCAN2, ZSCAN21, ZSCAN22, ZSCAN26, ZSWIM4, ZZZ3

Column: mmc4.xlsx-Table_S3-Gene
Genes (79): ADNP, AEBP2, ARID3A, ARID3B, ARID5B, ASH1L, ATF5, BARX1, BBX, BCL11A, BHLHA15, E4F1, ELF1, ESRRA, ETV5, FBXL19, FOXK2, FOXM1, GTF2I, HIVEP1, HMG20A, HMGA1, IRF2, ISL1, ISL2, KMT2B, MNT, MNX1, MTF2, MZF1, NANOG, NEUROG2, NFE2, NFIB, NFIX, NKX6-1, NR2C1, NR4A2, OLIG2, PHF20, PLAG1, POU5F1, PPARD, RBAK, SAFB, SNAI2, SNAPC2, SNAPC5, SOX1, SOX2, SREBF1, TBPL1, TCF20, TFAP4, TFDP1, TFEB, TOPORS, VEZF1, ZBTB1, ZBTB14, ZBTB33, ZBTB38, ZBTB39, ZFP42, ZNF12, ZNF121, ZNF148, ZNF169, ZNF217, ZNF219, ZNF398, ZNF408, ZNF462, ZNF512, ZNF566, ZNF641, ZNF768, ZNF91, ZSCAN2
